Paper: PMC3000850
Gene lists read by software from the paper's tables and supplementary files (Rummagene). Names were converted to human gene symbols, whatever the organism studied; row order is not kept.

Column: 1471-2407-10-631.nxml--Gene
Caption: surrounding normal tissues were obtained by laser microdissector (VSL-337ND-S, Spectra-Physics, Mountain View, CA). Table **2**  Sequences of forward and reverse primers (5'-3') used for PCR and sequencingEGFRPIK3CAKRASBRAFPTENHER2
Genes (6): BRAF, EGFR, ERBB2, PIK3CA, PTEN, KRAS
